Gene lists read by software from the paper's tables and supplementary files (Rummagene). Names were converted to human gene symbols, whatever the organism studied; row order is not kept.

Genes (1290): AASDH, ABCA5, ABCC5, ABHD14A, ABRAXAS2, ACAP2, ACBD4, ACBD5, ACBD6, ACD, ACOT13, ACOXL, ACSL5, ACSM5, ACTR3B, ACTR6, ACVR1, ACYP1, ACYP2, ADAM28, ADAMTS13, ADAMTS9, ADAMTSL3, ADAMTSL4, ADGRL2, AFDN, AFF2, AGK, AGO1, AGPAT4, AGTRAP, AIG1, AKAP3, AKAP8L, ALDH18A1, ALDH3B1, ALOX5AP, AMER1, AMMECR1L, AMN1, AMZ2, ANAPC15, ANGEL2, ANGPT1, ANKIB1, ANKLE2, ANKRD12, ANKRD13B, ANKRD13D, ANKRD24, ANKRD46, ANKRD52, ANLN, AP1G2, ARAP3, ARB2A, AREL1, ARF1, ARFGAP1, ARFGEF2, ARHGAP12, ARHGAP22, ARHGAP24, ARHGAP26, ARHGAP28, ARHGAP31, ARHGAP36, ARHGEF6, ARHGEF9, ARID4A, ARID4B, ARL16, ARMC2, ARMC6, ARMC7, ARMCX1, ARMCX2, ARMCX4, ARRB2, ARRDC1, ARSG, ASTN1, ATAD2B, ATF6B, ATF7IP, ATF7IP2, ATG101, ATG2B, ATG7, ATG9A, ATM, ATOSB, ATP23, ATP5F1C, ATP8B3, ATRX, ATXN2, ATXN2L, AURKA, AURKAIP1, AURKB, AZI2, B3GALT1, B3GNT3, B3GNT5, B4GALT3, BAZ2A, BBX, BCL2L1, BCL2L11, BCL9, BGN, BLTP1, BMF, BMPR1B, BNC2, BOK, BORA, BPNT1, BRCA1, BRD2, BRD9, BRF1, BRPF1, BSCL2, BSN, BTBD19, BTBD8, C1QTNF12, CA10, CA9, CAB39L, CABIN1, CABYR, CACNA1G, CACNA1H, CALD1, CALU, CAMK2G, CAMTA1, CAP1, CAPN10, CARD10, CARD9, CARF, CARM1, CARS2, CASKIN1, CASP8, CASP8AP2, CATSPER2, CBARP, CBFB, CBL, CBLB, CBS, CBX5, CCAR1, CCDC106, CCDC120, CCDC125, CCDC126, CCDC14, CCDC15, CCDC150, CCDC25, CCDC33, CCDC62, CCDC66, CCHCR1, CCNB2, CCNB3, CCNF, CCNH, CCNT2, CCSER2, CCT2, CD200R1L, CDC14A, CDC14B, CDC42EP3, CDC42SE2, CDC45, CDC6, CDIPT, CDK10, CDK16, CDK20, CDK2AP2, CDKN2AIP, CEBPG, CELF1, CELF2, CEMIP, CEP112, CEP152, CEP164, CEP170, CEP170B, CEP19, CEP57L1, CEP83, CEP89, CFAP100, CFAP126, CFAP69, CFLAR, CGGBP1, CHD1L, CHD3, CHD6, CHD8, CHEK2, CHFR, CHM, CHN1, CHRDL1, CHST15, CIPC, CIRBP, CLCC1, CLCN2, CLDND1, CLEC16A, CLHC1, CLIP1, CLK3, CLK4, CLN3, CMKLR2, CNBP, CNOT1, CNOT4, CNOT6, COG1, COG5, COL14A1, COP1, CORIN, CPEB2, CPEB3, CPNE3, CPSF7, CRK, CRY2, CS, CSAD, CSKMT, CSNK1A1, CSNK1G3, CSTF1, CTBP1, CTDSPL2, CTIF, CTPS1, CUL1, CUL4B, CUL9, CWF19L1, CYGB, CYLD, DAG1, DAP3, DAXX, DBF4, DCAF11, DCAF6, DCAF8, DCP1B, DCTD, DCX, DDHD2, DDR1, DDR2, DDX11, DDX39B, DDX46, DDX6, DEF8, DENND4B, DENND5B, DENND6B, DEPDC1, DEPDC1B, DERA, DGAT1, DGKZ, DGUOK, DHX57, DHX9, DICER1, DIP2A, DISP1, DLC1, DLG4, DLGAP4, DMPK, DMTF1, DNAI7, DNAJB12, DNAJB5, DNAJB6, DNASE1, DNM1, DNMT3B, DOCK4, DOCK6, DOLPP1, DOP1A, DOT1L, DPY19L3, DRAP1, DRC12, DRC3, DSP, DST, DTX3, DTYMK, DVL1, DVL3, DYNC2I1, DYNC2LI1, DYRK1B, DZIP3, EBF1, EBF3, EBP, ECM1, EDA, EEF1AKMT2, EFCAB14, EFCAB8, EFR3A, EHBP1L1, EIF4G1, EIF5A, ELFN1, ELMO1, ELMOD3, ELN, ENOX2, ENTPD5, ENTREP1, ENY2, EPB41, EPB41L2, EPS15, ERBIN, ERC1, ERI3, ERICH5, ERLIN2, ERMARD, ESRP1, ETF1, ETV4, ETV7, EVC, EXD1, EYA1, EZH2, FAM110A, FAM135A, FAM168A, FAM199X, FAM219A, FAM221B, FAM222B, FAM234A, FAM234B, FAM3D, FAM50A, FAM53A, FAM81A, FAN1, FANCG, FASTK, FBRSL1, FBXL12, FBXL19, FBXL4, FBXO44, FBXO5, FBXW10B, FEM1C, FGFR3, FLNA, FLNB, FLRT3, FLYWCH1, FMNL1, FMO4, FOXH1, FOXM1, FOXN3, FOXS1, FRA10AC1, FRRS1, FRS2, FZR1, GABBR1, GABPB1, GANC, GAPDH, GAPVD1, GAS2L3, GASK1B, GBGT1, GCNT1, GDNF, GEMIN2, GFRA1, GGACT, GGNBP2, GGT1, GGT7, GHDC, GID8, GIGYF1, GIGYF2, GIPC3, GIT2, GLI3, GLT8D1, GNG10, GNG12, GNG8, GNL3, GOLGA3, GOLIM4, GOLM1, GON4L, GORASP1, GOSR1, GPANK1, GPAT3, GPATCH11, GPBP1, GPHN, GPR137, GPR156, GPR176, GRIK5, GRK2, GTF3C3, GTPBP3, GUK1, HACL2, HAP1, HBS1L, HDAC4, HDAC9, HDHD2, HEBP2, HECTD1, HECTD4, HELQ, HEMK1, HERC1, HERC3, HERC4, HESX1, HEXD, HEXIM2, HEY1, HIVEP2, HMBOX1, HMCN1, HMG20B, HMGA1, HMGN3, HMGXB3, HNRNPA3, HNRNPC, HNRNPH1, HNRNPH3, HNRNPM, HOXA10, HP1BP3, HSCB, HSPBAP1, HTR7, HUWE1, HYAL2, HYKK, HYOU1, IAH1, IDNK, IFI44L, IGSF9B, IKBKE, IKZF2, ILF3, ING4, INPP5A, INTS6L, INVS, IP6K1, IPMK, IPO9, IRAG1, IRF2BP2, ISLR2, ITGB8, ITM2B, ITPR3, IZUMO1, JADE1, JADE2, JADE3, JAK1, JAK2, JCAD, JMJD1C, KANK1, KANK2, KANSL2, KAT6B, KDM5C, KDM8, KIF2A, KIF4A, KIFC2, KIRREL3, KLC1, KLF7, KLHDC10, KLHDC3, KLHL22, KLHL24, KMT2A, KMT2C, KMT2E, KREMEN1, KRT10, KYAT3, LAMA5, LAMC2, LAT2, LDB2, LETM2, LFNG, LIG3, LIMA1, LIN54, LMBR1L, LOXL4, LPAR2, LPCAT1, LRCH3, LRP10, LRP8, LRRC45, LRRC8D, LRRC8E, LSM6, LSP1, LST1, LYN, LYPD6, LZTS2, LZTS3, MAB21L3, MADD, MAFG, MAGIX, MAN2A2, MANSC4, MAP2K3, MAP3K4, MAP4K4, MAP4K5, MAP7D1, MAPK10, MAPK1IP1L, MAPK8IP3, MAPRE1, MAPRE3, MARS2, MASP1, MATCAP1, MAU2, MAVS, MBD1, MBD4, MBD5, MBNL2, MBTD1, MCM7, MCMBP, MCPH1, MCRS1, MCTP2, MDC1, MED8, MEF2D, MEIOB, MEIS1, METAP1D, METTL4, MEX3B, MFN2, MGAT1, MIB2, MICAL1, MID1, MINDY1, MIS12, MIS18BP1, MKI67, MKLN1, MLF2, MLLT10, MLXIP, MMP11, MMP23B, MMS22L, MOCOS, MON2, MORC2, MORC4, MORN4, MOV10, MPRIP, MRAS, MRM3, MROH1, MRPL23, MRPS15, MRPS17, MRTFB, MS4A10, MSANTD3, MTCH1, MTCL3, MTFR1, MTG1, MTRR, MTX3, MXRA8, MYCBP2, MYLK, MYO1C, MYO9A, NADK, NALCN, NAP1L1, NAPRT, NARF, NBEA, NBEAL2, NBR1, NCAPD2, NCAPD3, NCOA1, NCOA5, NCOA6, NDOR1, NDRG2, NDUFAF6, NDUFAF7, NDUFB3, NEBL, NECAP1, NEIL1, NEK4, NETO2, NF2, NFAT5, NFIA, NFIB, NFKBID, NFRKB, NFXL1, NFYA, NFYB, NIPAL3, NIPBL, NIT2, NLE1, NLGN1, NME6, NNT, NR1H4, NR3C1, NRP1, NRP2, NSD1, NSD3, NSMCE4A, NSMF, NUBP1, NUBP2, NUCB1, NUDT22, NUDT9, NUP62CL, OBSCN, OCIAD1, ODAD1, ODF2, OSBPL1A, P2RY6, P4HA2, PABIR2, PABPC4, PACRGL, PACS2, PALB2, PAN2, PANK2, PAPOLG, PAQR5, PAQR6, PARG, PARP9, PAX6, PBRM1, PCBP3, PCF11, PCIF1, PCMT1, PCNX3, PCSK5, PDCD6, PDE4A, PDE4D, PDF, PDLIM7, PDPR, PDS5B, PEAR1, PEG10, PER1, PEX19, PFKFB2, PGAP2, PGGHG, PHB1, PHETA2, PHKA1, PHKA2, PHOSPHO1, PHOSPHO2, PHRF1, PHTF1, PI4KA, PIBF1, PICK1, PIDD1, PIEZO1, PIGA, PIGQ, PIGV, PKM, PKMYT1, PKN2, PKP4, PLAAT3, PLAGL1, PLCE1, PLD3, PLD5, PLEKHA1, PLEKHG3, PLEKHM3, PLPPR5, PLSCR3, PLXNA1, PLXNB2, PNPLA2, POC5, POGLUT1, POLD1, POLH, POLI, POLL, PPFIBP1, PPIL3, PPIP5K1, PPM1J, PPP1R10, PPP1R12B, PPP1R15B, PPP1R16A, PPP1R35, PPP2R3B, PPP2R5D, PPP4R3A, PPP6R2, PRC1, PRDM15, PRDM5, PRELID3A, PRKAA1, PRMT1, PRP4K, PRPF40A, PRPF40B, PRR13, PRR14L, PRR19, PRR5, PRRC2C, PSEN1, PSMD10, PSMD4, PSRC1, PTBP1, PTBP3, PTCD3, PTDSS1, PTGR3, PTK2B, PTPA, PTPDC1, PTPN1, PTPRU, PTPRZ1, PTS, PUM1, PUM2, PURA, PUS1, PUS7L, PUSL1, PWWP2B, PWWP3B, PYCR1, PYCR2, PYROXD2, R3HDM1, RAB11FIP4, RAB5A, RABEP2, RAF1, RAI1, RALB, RALGAPA1, RALGPS1, RAMAC, RANBP3, RANBP6, RANGRF, RAP1A, RAP1GDS1, RASA2, RASA3, RASA4B, RASSF1, RASSF4, RB1CC1, RBBP5, RBL1, RBM10, RBM12, RBM14, RBM3, RBM39, RBMS1, RC3H2, RCBTB2, RCOR3, RECQL4, RECQL5, REPS1, REV1, RGS22, RGS9, RHBDD2, RHBDD3, RHCG, RHNO1, RHOF, RIC3, RIF1, RIMKLB, RIPK1, RNASEH2B, RNF123, RNF126, RNF146, RNF149, RNF167, RNF168, RNF170, RNF214, RNF223, RNF32, RNF38, ROBO2, ROGDI, RPGR, RPIA, RPL13, RPL38, RPP40, RPUSD1, RRAD, RRAGB, RRP1B, RSRP1, RTKN, RTN4, RTTN, RUSC1, S100A1, S100A6, S100PBP, SAP130, SASH1, SBF1, SCAF11, SCAI, SCAPER, SCLT1, SCML1, SCN9A, SDCCAG8, SDK1, SDR39U1, SDR42E1, SEC22C, SEC31A, SEC31B, SECISBP2, SEMA3B, SEMA6C, SEMA6D, SENP2, SENP3, SESTD1, SET, SETDB2, SETX, SFSWAP, SFXN2, SGSM1, SGSM2, SGTB, SH3D19, SH3GLB1, SH3GLB2, SH3KBP1, SHARPIN, SHPRH, SIPA1L1, SIRPA, SIX2, SKA1, SKIL, SLC10A3, SLC16A11, SLC16A2, SLC18B1, SLC20A1, SLC22A15, SLC22A17, SLC23A2, SLC25A22, SLC25A27, SLC25A29, SLC25A51, SLC27A1, SLC27A3, SLC2A4RG, SLC33A2, SLC36A4, SLC37A1, SLC37A4, SLC38A9, SLC39A11, SLC39A14, SLC41A3, SLC43A2, SLC46A3, SLC49A3, SLC4A7, SLC5A6, SLC68A1, SLC7A4, SLC7A6, SLC8B1, SLC9A5, SLMAP, SLTM, SMAD1, SMAD2, SMAD4, SMARCA1, SMARCA2, SMARCA4, SMARCB1, SMARCD3, SMG7, SMIM15, SMPD4, SMUG1, SNAPC1, SNAPC4, SNRPB2, SNRPN, SNX24, SNX3, SNX9, SOX5, SP110, SP140, SP7, SPACA9, SPAG1, SPATA6, SPATA6L, SPATS2, SPC25, SPDL1, SPINT1, SPPL2B, SPRED3, SREK1, SRM, SRRM1, SRSF4, SRSF7, SSBP4, ST3GAL6, ST6GAL1, ST6GALNAC2, STARD6, STAU1, STIM1, STN1, STOML1, STRADA, STX10, STX16, STXBP4, SUPT20H, SYCP2, SYNPO2, SYTL2, TACC1, TAF1D, TAGLN, TAL1, TAMM41, TANC1, TANC2, TANGO2, TASOR2, TATDN1, TAX1BP1, TBC1D31, TBC1D8, TBCE, TBCK, TBX6, TCEANC2, TCF25, TCF4, TCF7L2, TCIRG1, TCN2, TCTN2, TEAD2, TEKT1, TESK2, TFCP2, TFDP1, TFDP2, TFEB, TFG, THOC2, THRB, THUMPD3, TIA1, TIAL1, TIE1, TIGD2, TJP1, TK2, TLCD1, TLCD2, TLCD4, TLE3, TLE6, TLN2, TMC6, TMCO6, TMEM150A, TMEM170A, TMEM225B, TMEM237, TMEM243, TMEM259, TMEM50B, TMEM59L, TMEM63C, TMEM94, TMTC4, TNFAIP3, TNFRSF25, TNK2, TNNT1, TOM1, TOP1MT, TOPBP1, TOR1AIP2, TPM1, TPP2, TPRG1L, TPX2, TRA2A, TRABD, TRAF3, TRAF3IP2, TRAF7, TRAK1, TRAPPC1, TRERF1, TRIM24, TRIM37, TRIM9, TRIP12, TRIQK, TRMT10A, TRMT2A, TRPM2, TRPM4, TRPS1, TRRAP, TSEN34, TSEN54, TSGA10, TSPAN11, TSPYL5, TSR1, TSTD2, TTC23, TTC39C, TTC7A, TTF1, TTK, TTLL1, TUBE1, TYK2, TYRO3, U2AF1L4, U2AF2, U2SURP, UBAC1, UBAP2L, UBASH3B, UBE2I, UBE2O, UBE3A, UBE3B, UBL4A, UBR5, UBTF, UBXN4, UFD1, UGP2, ULK3, UNC13D, UNC5B, UNKL, UPF1, UPF3A, USF1, USF2, USF3, USP19, USP3, USP32, USP34, USP40, USP46, USP49, USP5, USP53, USP54, USP9X, UTRN, VEPH1, VEZF1, VMA21, VPS13B, VPS13D, VPS41, VPS52, VPS9D1, VRK2, VWA5A, WDR26, WDR4, WDR47, WDR62, WDR7, WDR76, WDR90, WDSUB1, WNK2, WNK3, WRN, WT1, XPC, XPO1, XPO7, XRCC2, XRCC4, YEATS4, YIF1A, YIPF2, YPEL5, YRDC, ZBED5, ZBTB10, ZBTB20, ZBTB35, ZBTB38, ZBTB44, ZBTB45, ZBTB49, ZBTB6, ZC3H11A, ZC3H12A, ZC3H13, ZC3HC1, ZDBF2, ZDHHC1, ZDHHC6, ZER1, ZFHX2, ZFP69B, ZFPL1, ZGRF1, ZHX1, ZHX3, ZMYM1, ZMYM6, ZNF133, ZNF146, ZNF184, ZNF197, ZNF232, ZNF239, ZNF25, ZNF263, ZNF300, ZNF322, ZNF329, ZNF366, ZNF432, ZNF438, ZNF446, ZNF45, ZNF462, ZNF48, ZNF484, ZNF496, ZNF512B, ZNF518A, ZNF527, ZNF567, ZNF576, ZNF582, ZNF598, ZNF599, ZNF605, ZNF629, ZNF655, ZNF668, ZNF7, ZNF70, ZNF711, ZNF740, ZNF770, ZNF782, ZNF789, ZNF821, ZNF827, ZNF835, ZNF862, ZPBP2, ZSCAN20, ZSCAN23, ZSWIM8, ZWILCH, ZZZ3
Column: Table_2.XLS-A5SS-Unnamed_2
Caption: The SE events corresponding to genes were identified  Click here for additional data file

Genes (2379): AAK1, AASDHPPT, ABCA1, ABCB1, ABCB7, ABCC1, ABHD14A, ABHD17B, ABI1, ABR, ABRAXAS1, ABTB1, ACAA1, ACAD10, ACAT1, ACBD3, ACCS, ACD, ACER3, ACLY, ACOT9, ACOX1, ACOX3, ACP1, ACP4, ACSF2, ACSL1, ACSL4, ACSS3, ACTG2, ACTN1, ACTN4, ACTR6, ACVR1, ACVRL1, ACYP1, ADAM15, ADAM17, ADAM33, ADAM8, ADAMTS10, ADAMTS17, ADAMTS6, ADAMTS7, ADAMTS9, ADAMTSL4, ADCK2, ADCY7, ADGRA2, ADGRB2, ADGRE5, ADGRL1, ADGRL2, ADIPOR1, ADK, ADNP, ADPRH, AEBP1, AEBP2, AFAP1, AFDN, AFF2, AGAP1, AGAP3, AGBL2, AGO2, AGO3, AGPAT3, AGPS, AGTRAP, AHRR, AIF1L, AIFM2, AIG1, AK4, AKAP13, AKIP1, AKIRIN1, AKR1B1, AKR1C8, AKT1S1, AKT2, AKT3, ALDH3B1, ALDH9A1, ALG12, ALG14, ALG5, ALG6, ALKBH3, ALKBH6, ALKBH8, ALMS1, ALPK1, AMBRA1, AMDHD2, AMMECR1L, AMOTL1, AMOTL2, AMZ2, ANAPC15, ANGPT1, ANKRD13A, ANKRD13C, ANKRD28, ANKRD29, ANKRD42, ANO10, ANO6, ANTXR1, ANXA2, ANXA6, ANXA7, AP1AR, AP1B1, AP1G2, AP1M1, AP2A2, AP2B1, AP2S1, AP3B1, AP3S1, APAF1, APBB2, APC, APIP, APMAP, APP, ARAP3, ARB2A, AREL1, ARF4, ARFGAP1, ARFGAP3, ARHGAP17, ARHGAP22, ARHGAP26, ARHGAP30, ARHGAP31, ARHGAP32, ARHGAP5, ARHGEF1, ARHGEF11, ARHGEF17, ARHGEF19, ARHGEF39, ARHGEF40, ARHGEF6, ARHGEF7, ARID1B, ARIH2, ARL1, ARL2BP, ARL6IP6, ARMC2, ARMCX2, ARPC1A, ARPC2, ARPC3, ARPC4, ARSB, ARV1, ASB3, ASCC1, ASCC3, ASH1L, ASMTL, ASPH, ATAD1, ATAD2, ATE1, ATF2, ATF6, ATF7, ATF7IP2, ATG7, ATG9A, ATP10D, ATP11B, ATP11C, ATP13A1, ATP13A3, ATP1B3, ATP2B4, ATP5F1C, ATP5PD, ATP5PF, ATP6AP2, ATP6V1H, ATP8B2, ATXN1, ATXN10, ATXN2, ATXN3, ATXN7, ATXN7L1, AUH, AURKA, AXIN2, AXL, AZIN1, B3GLCT, B4GALT1, B4GALT6, B9D1, BABAM1, BABAM2, BACE2, BAP1, BAZ2A, BBS4, BBS5, BBX, BCAP31, BCAR1, BCAS3, BCAT1, BCAT2, BCCIP, BCKDK, BCL2L13, BCL7B, BCL9, BCL9L, BEND7, BFAR, BGN, BIN1, BIRC6, BLOC1S5, BLTP3B, BMAL1, BMAL2, BMF, BMPR2, BNC2, BNIP3L, BOD1L1, BOK, BPTF, BRAF, BRD4, BRPF3, BSCL2, BTBD1, BTBD10, BTBD19, BTC, BTD, BTF3, BTRC, BUB1, C1QBP, C1QTNF1, C1QTNF12, C2CD2, C2CD5, CA5A, CA9, CABIN1, CACNA1C, CACNA1D, CACNA2D1, CACNB1, CAGE1, CALD1, CALN1, CALR, CALU, CAMSAP1, CAMTA2, CANX, CAPG, CAPNS1, CAPRIN2, CAPS2, CARF, CARM1, CARNS1, CASD1, CASP10, CAST, CASTOR1, CBLB, CBX3, CC2D1A, CCDC102B, CCDC122, CCDC136, CCDC150, CCDC170, CCDC38, CCDC82, CCDC9, CCDC90B, CCDC92, CCN4, CCNDBP1, CCNI, CCNJ, CCNY, CCNYL1, CCPG1, CCS, CCT3, CCT5, CD109, CD151, CD164, CD274, CD40, CD44, CD46, CD47, CD55, CD63, CDA, CDC123, CDC14A, CDC14B, CDC25C, CDC27, CDC42BPA, CDC42EP3, CDC45, CDC50A, CDH11, CDIP1, CDK14, CDK4, CDK5RAP1, CDK5RAP2, CDK7, CDKN3, CELF1, CENPC, CENPM, CEP112, CEP164, CEP295, CEPT1, CERS2, CES1, CFAP46, CFAP52, CFAP69, CFLAR, CGNL1, CHCHD10, CHD1L, CHD3, CHD6, CHEK2, CHFR, CHI3L1, CHID1, CHMP3, CHN1, CHP1, CHPT1, CHRDL1, CHST10, CHUK, CIAO2A, CIAO2B, CIB1, CIITA, CILK1, CIPC, CIRBP, CLEC16A, CLIC1, CLIC4, CLIP1, CLIP4, CLK4, CLN3, CLOCK, CLPB, CMC2, CMPK1, CMSS1, CNN2, CNOT1, CNOT10, CNOT11, CNOT2, CNTLN, CNTN3, CNTRL, COIL, COL12A1, COL13A1, COL14A1, COL15A1, COL16A1, COL18A1, COL1A1, COL1A2, COL3A1, COL5A1, COLEC10, COLEC12, COLGALT1, COP1, COPE, COPS3, COPS8, COPZ2, COQ2, COQ6, COQ8B, CORO1C, CORO6, COX6B1, CPEB4, CPNE3, CPSF2, CPSF3, CPT1A, CRACD, CREB1, CREB3, CREBBP, CREG1, CREM, CRIM1, CRIP2, CRLF1, CROT, CRTAP, CRTC1, CRTC3, CRY1, CSE1L, CSNK1G1, CSNK1G3, CSNK2A1, CSNK2A2, CSPG4, CSPP1, CTDP1, CTDSP1, CTDSPL, CTPS1, CTSA, CTSB, CTSC, CTSF, CTSK, CTSO, CTSS, CTTN, CUEDC2, CUL1, CUTA, CUTC, CWF19L1, CYP20A1, CYP39A1, CYP7A1, CYRIB, DAB2, DAG1, DAPK3, DBF4, DBN1, DCAF1, DCAF10, DCAF17, DCAF5, DCAF6, DCAF7, DCAF8, DCBLD1, DCBLD2, DCP1B, DCPS, DCTN4, DCTN6, DCUN1D2, DDA1, DDHD2, DDR1, DDX31, DDX54, DDX6, DEAF1, DECR1, DENND1A, DENND4C, DENND5A, DENND6A, DERL1, DESI2, DGCR2, DHDDS, DHFR, DHRS1, DHRS11, DHRSX, DHX30, DHX8, DIAPH2, DICER1, DIP2A, DIP2C, DIS3L, DIS3L2, DKK3, DLG1, DLG3, DLG5, DMAC2, DMD, DMTF1, DMXL1, DMXL2, DNAH10, DNAI7, DNAJC10, DNAJC24, DNM1, DNM1L, DNM2, DNMT1, DNMT3B, DOCK6, DOCK9, DOHH, DONSON, DPAGT1, DPF1, DPH2, DPH6, DPM1, DPP7, DPP8, DPY19L1, DPY19L3, DPY19L4, DPYSL3, DSC2, DSN1, DST, DTNB, DUS2, DUS4L, DUSP22, DYM, DZANK1, DZIP1L, E2F6, ECD, ECE1, ECHS1, ECM1, ECPAS, ECSIT, EDC3, EDEM1, EDEM2, EED, EEF1A1, EEF1AKMT1, EFCAB14, EFCC1, EFNB2, EFR3A, EGFL7, EGLN3, EHBP1L1, EHHADH, EIF2A, EIF2AK1, EIF2B3, EIF2B5, EIF2D, EIF3E, EIF3L, EIF4A2, EIF4A3, EIF4E2, EIF4G1, EIF4G3, EIF6, EIPR1, ELK3, ELN, ELOVL5, ELP5, EMC2, EMD, EMID1, EMILIN2, EML1, EML4, EMP2, EMP3, EMSY, ENAH, ENKUR, ENO1, ENOX2, ENPP1, ENTPD3, ENTR1, ENTREP3, EOGT, EPB41, EPB41L1, EPB41L2, EPB41L3, EPG5, EPHA10, EPRS1, EPS15, EPS15L1, EPS8, ERBIN, ERG, ERGIC1, ERI3, ERO1A, ERP44, ESRP1, ESYT1, ESYT2, ETF1, ETFA, ETFBKMT, ETFDH, ETV4, ETV6, EVC2, EVI5L, EWSR1, EXD3, EXOC1, EXOC2, EXOC5, EXOC6B, EXOSC8, FADS2, FADS3, FAF1, FAM110B, FAM114A2, FAM120A, FAM120B, FAM120C, FAM13B, FAM13C, FAM149B1, FAM168A, FAM168B, FAM171A1, FAM185A, FAM3A, FAM3C, FAM53B, FAM91A1, FANCD2, FANCG, FANK1, FAR1, FARP2, FARS2, FASTK, FASTKD1, FBLIM1, FBLN2, FBLN5, FBN1, FBRS, FBRSL1, FBXL17, FBXL20, FBXL3, FBXL6, FBXO25, FBXO28, FBXO6, FBXW11, FBXW4, FCHSD2, FCSK, FER, FERMT1, FERMT2, FGD1, FGF12, FGF13, FGFR1, FGFR3, FGGY, FH, FHIP2A, FHIT, FIS1, FKBP1A, FKBP7, FKBP8, FLII, FLNA, FLNB, FLOT1, FLOT2, FLYWCH1, FN1, FNBP1L, FNDC3A, FNDC3B, FNTA, FOCAD, FOSL2, FOXJ3, FOXN3, FOXP1, FOXP2, FRS2, FRYL, FSTL1, FTO, FTSJ1, FUBP1, FUBP3, FUOM, FYN, FYRD1, FYTTD1, G2E3, G3BP1, G6PC3, GABARAP, GABBR1, GAK, GALNT7, GANAB, GANC, GAPDH, GAS2L1, GAS2L3, GATB, GBGT1, GCN1, GDE1, GDI1, GEMIN2, GFRA2, GGACT, GGH, GGTA1, GIGYF1, GINM1, GINS2, GIPC1, GIT2, GK, GK5, GLG1, GLI2, GLI3, GLIPR1, GLIS3, GLMP, GLT8D1, GLT8D2, GMCL1, GMPR2, GNAI2, GNB1L, GNPAT, GNPNAT1, GOLGA2, GOLPH3L, GOLT1B, GORASP2, GOSR2, GOT2, GPAT3, GPATCH2L, GPI, GPN1, GPR107, GPR108, GPR173, GPR180, GPRASP1, GPRASP3, GPRC5C, GPX4, GRB10, GRB2, GRIK5, GRK4, GRK5, GSAP, GSDMD, GSDME, GSR, GSTO1, GSTZ1, GTF2A2, GTF2B, GTF2H1, GTF2H3, GTF2I, GTF3A, GTPBP3, GTSF1, GUK1, GXYLT1, GYG2, GYS1, HACD2, HACD4, HACE1, HAO2, HAUS1, HAUS2, HAUS4, HAUS5, HDAC10, HDAC5, HDGFL3, HEATR5A, HEMGN, HERC1, HERC2, HERC4, HERPUD2, HEXB, HGF, HGH1, HHAT, HHIPL1, HIKESHI, HINFP, HIVEP2, HM13, HMBS, HMCES, HMGB3, HMGCL, HMGN2, HNRNPC, HNRNPF, HNRNPK, HNRNPM, HNRNPR, HNRNPUL1, HOOK3, HPS4, HS2ST1, HSD17B12, HSF2, HSF2BP, HSPG2, HUS1, HUWE1, HYOU1, IARS1, ICMT, IDE, IDS, IFI30, IFNAR2, IFT122, IFT52, IFT56, IFT80, IGBP1, IGF2BP3, IGF2R, IGFBP7, IKBKG, IKZF4, IL10RB, IL1A, IL1R1, IL1RAP, IL27RA, IL33, IL6, ILDR2, IMMP1L, IMPA2, IMPACT, INF2, ING4, INPP5K, INTS10, INTS6, INTS7, INTS8, INVS, IPO11, IPO7, IQGAP3, IQSEC2, IRAG1, IRF1, ISOC2, ITGA5, ITGA7, ITGA8, ITGAE, ITGAV, ITGB5, ITPK1, ITSN1, JARID2, JMJD4, JTB, KANK2, KANSL1L, KANSL2, KATNIP, KBTBD3, KCNC3, KCNMA1, KCNQ5, KCTD1, KCTD19, KCTD2, KCTD9, KDELR3, KDM3A, KDM4A, KDM5A, KDM5B, KDM5C, KDM6A, KGD4, KHK, KIAA0319L, KIAA0586, KIAA1191, KIDINS220, KIF12, KIF20B, KIF21B, KIF23, KIF26B, KIF2C, KIF3A, KIF5B, KIF7, KIF9, KIFAP3, KLF12, KLF7, KLHDC2, KLHL2, KLHL24, KLHL27, KLHL5, KMT2B, KMT2C, KMT2E, KRAS, KRIT1, KTN1, KYAT3, LACC1, LAMA4, LAMA5, LAMC1, LAMTOR3, LAMTOR5, LANCL1, LANCL2, LAPTM4A, LARP4B, LCORL, LDAH, LDHA, LDLRAD4, LDLRAP1, LETM1, LETMD1, LGALS9, LGMN, LHFPL2, LIMCH1, LIN9, LINS1, LIPG, LITAF, LMBR1, LMBRD1, LMF2, LOXL1, LOXL2, LOXL4, LPP, LRBA, LRCH3, LRP1, LRP10, LRP6, LRP8, LRRC27, LRRC28, LRRC40, LRRC42, LRRFIP1, LRRFIP2, LSM14A, LSM14B, LTA4H, LTBP1, LTBP2, LTBP3, LYPLA1, LYRM1, LYST, M6PR, MACF1, MACROH2A1, MAD1L1, MAMLD1, MAN2A1, MAN2C1, MAP2K3, MAP3K5, MAP4, MAP4K4, MAP4K5, MAP7D3, MAPK14, MAPK1IP1L, MAPK3, MAPK8, MAPK9, MAPKAP1, MAPKAPK3, MAPKAPK5, MARK2, MARK3, MASP1, MAST2, MAT2B, MATCAP2, MAU2, MAVS, MBD2, MBD5, MBNL1, MBNL3, MBOAT2, MBTPS1, MBTPS2, MCF2L2, MCM3, MCM3AP, MCM6, MCM9, MCPH1, MCTP1, MCUR1, MDC1, MDFIC, MDM2, MDN1, ME3, MEAF6, MED1, MED12L, MED13L, MED15, MED17, MED27, MED6, MEF2A, MEF2C, MEF2D, MEGF6, MEGF8, MEIOB, MEIS1, MEMO1, METTL21A, METTL25B, METTL2A, METTL8, METTL9, MFAP5, MFF, MFGE8, MFN2, MFSD8, MGA, MGAT5, MGMT, MICAL1, MICAL2, MICAL3, MICU1, MICU2, MIDN, MIF4GD, MINDY3, MIOS, MIPEP, MIPOL1, MITD1, MKLN1, MKNK2, MLF2, MLIP, MLLT10, MLX, MMADHC, MMP16, MMP2, MMP23B, MOB1A, MOB4, MON2, MORF4L1, MORN2, MORN4, MOSPD1, MOV10, MPDU1, MPDZ, MPHOSPH6, MPI, MPRIP, MPZL1, MRNIP, MRPL18, MRPL22, MRPL23, MRPL27, MRPL3, MRPL30, MRPL35, MRPL37, MRPL38, MRPL39, MRPL42, MRPL45, MRPL9, MRPS11, MRPS18A, MRPS18C, MRPS33, MRS2, MRTFA, MRTFB, MSN, MSRB3, MST1, MTA1, MTA3, MTCH2, MTCL1, MTDH, MTFR1, MTHFSD, MTIF2, MTMR1, MTMR10, MTMR14, MTMR2, MTMR8, MTPAP, MTRR, MTSS1, MTX3, MUS81, MVB12A, MVB12B, MXD4, MXRA7, MYBL1, MYBL2, MYCBP2, MYDGF, MYEF2, MYH7B, MYH9, MYL9, MYLK, MYO10, MYO1B, MYO1C, MYO1E, MYO1G, MYO6, MYSM1, NAA15, NAA16, NAA20, NAA25, NAB1, NADK, NAGK, NAGPA, NAPA, NAPRT, NAPSA, NASP, NAV3, NAXD, NBAS, NBEAL1, NBEAL2, NBR1, NCBP1, NCF4, NCKAP1, NCKAP5L, NCKIPSD, NDEL1, NDRG1, NDRG2, NDRG3, NDST1, NDUFA9, NDUFAF5, NDUFS1, NDUFS2, NDUFS4, NDUFV2, NECAB3, NECTIN3, NEDD1, NEK1, NEK7, NELFE, NF2, NFAT5, NFATC3, NFIB, NFIC, NFIX, NFKBID, NFU1, NFYC, NGLY1, NID2, NIN, NINL, NIPA2, NIPAL1, NKD2, NLE1, NME2, NME6, NOB1, NOC2L, NOC3L, NOD1, NOL4L, NOP56, NOP58, NOTCH2, NPAS2, NPFFR2, NPHP3, NPLOC4, NPNT, NPR2, NPRL3, NQO2, NR1D2, NR1H2, NR1H3, NR2C1, NRAS, NRG1, NSD1, NSD3, NSMF, NSUN2, NTAN1, NTN4, NUAK1, NUCKS1, NUDCD3, NUDT13, NUDT22, NUMA1, NUMB, NUMBL, NUP155, NUP37, NUP62CL, NUSAP1, NUTF2, OAZ1, OAZ2, OBSCN, OCIAD1, OCIAD2, ODC1, ODF2L, OGA, OGDH, OGFOD2, OLA1, OPHN1, ORC3, OSBPL1A, OSBPL6, OSBPL8, OSBPL9, OSGIN2, OSTF1, OSTM1, OTULIN, OXNAD1, P2RY6, P3H3, P4HA1, P4HA2, P4HA3, PA2G4, PAAF1, PABPN1, PACS2, PACSIN2, PACSIN3, PAFAH1B1, PAFAH2, PAK1, PAK3, PAK5, PALLD, PALS1, PAMR1, PAN3, PAPOLA, PAPOLG, PAPPA, PAPSS2, PAQR5, PAQR6, PARD3, PARL, PARP11, PARP16, PARP4, PARP8, PAWR, PBLD, PBRM1, PBX4, PCBP2, PCBP3, PCCA, PCCB, PCED1A, PCGF6, PCNX1, PCSK5, PCSK6, PDCD10, PDCD6IP, PDE2A, PDE3B, PDE8A, PDGFA, PDGFC, PDGFRA, PDK1, PDK3, PDLIM1, PDLIM5, PDLIM7, PDPR, PDS5B, PDZD11, PDZRN3, PEAK1, PECAM1, PEDS1, PEMT, PEX1, PEX13, PEX14, PEX2, PEX6, PFDN5, PFKFB4, PFKP, PGAP2, PGAP3, PGAP6, PGK1, PGPEP1, PHB1, PHC3, PHF10, PHF11, PHF20, PHF21A, PHF3, PHGDH, PHKA1, PHKB, PHKG2, PHLDB1, PHLDB2, PHTF2, PHYH, PI4KA, PICALM, PIEZO1, PIGH, PIGN, PIGO, PIGQ, PIGT, PIGU, PIGX, PIGZ, PIK3C3, PIK3CB, PIK3R5, PIP4K2A, PIP5K1A, PISD, PITPNB, PKM, PKN2, PKNOX1, PKP4, PLA2G4A, PLA2R1, PLAGL1, PLAU, PLBD2, PLD1, PLEC, PLEK2, PLEKHA4, PLEKHA6, PLEKHB2, PLEKHH2, PLEKHM1, PLEKHM2, PLEKHO1, PLOD1, PLOD2, PLPP1, PLPP2, PLPPR2, PLXNA1, PLXNB1, PLXNB2, PLXND1, PMM2, PNKP, POC1B, POFUT2, POFUT3, POGLUT1, POLA2, POLD3, POLDIP2, POLG2, POLR1B, POLR1C, POLR1H, POLR2F, POMGNT1, POMT1, POR, PORCN, POSTN, PPA1, PPA2, PPARD, PPEF1, PPFIA3, PPFIA4, PPFIBP1, PPIA, PPIC, PPIG, PPIL1, PPIL2, PPIL3, PPIP5K1, PPIP5K2, PPOX, PPP1CB, PPP1R12A, PPP1R18, PPP1R3B, PPP2R5C, PPP4R1, PPP4R2, PPP4R3B, PPP6C, PPP6R3, PPT2, PRDM4, PRDX4, PRDX6, PRELID2, PREPL, PRICKLE1, PRICKLE4, PRIM2, PRKAB1, PRKAB2, PRKAG2, PRKAR1B, PRKAR2A, PRKCSH, PRKX, PRMT7, PRMT9, PROS1, PRPF18, PRPF3, PRPF40B, PRPSAP1, PRPSAP2, PRR11, PRR3, PRR5L, PRRC2B, PRRC2C, PRRG1, PRSS33, PRSS56, PRTFDC1, PRTG, PSAP, PSEN2, PSKH1, PSMA3, PSMB2, PSMB7, PSMC6, PSMD1, PSMD10, PSMD2, PSMD4, PSME2, PSMG1, PSPH, PTAR1, PTBP3, PTDSS1, PTEN, PTGES3, PTGS1, PTK2, PTK2B, PTK7, PTP4A1, PTPA, PTPN12, PTPN13, PTPN21, PTPN9, PTPRA, PTPRK, PTPRM, PUDP, PUM1, PWWP2A, PXK, PXN, PYCR3, PYROXD1, QKI, QRICH1, QRSL1, QTGAL, QTMAN, R3HCC1L, R3HDM2, RAB10, RAB11A, RAB13, RAB14, RAB18, RAB23, RAB28, RAB2A, RAB35, RAB3IL1, RAB5B, RAB5C, RAB6A, RAB9A, RABAC1, RABEP1, RABEPK, RABGAP1, RABL3, RAC1, RACGAP1, RACK1, RAD23A, RAD51, RAD52, RAD9A, RAF1, RAI14, RALGAPA1, RALY, RALYL, RANBP10, RANBP3, RANBP9, RANGAP1, RAP1B, RAP2C, RAPGEF1, RARRES2, RASA1, RASA2, RASGRF2, RASSF1, RASSF8, RB1, RBBP9, RBFOX2, RBM18, RBM27, RBM34, RBM6, RBMS3, RBPMS, RBX1, RCAN1, RCBTB1, RCBTB2, RCC1, RCE1, RCOR3, RECK, RELCH, REPS1, RER1, RERE, RESF1, RETREG2, REXO2, REXO5, RFC1, RFC2, RFC4, RFFL, RFT1, RFX1, RFX3, RFXANK, RGS7, RHBDF1, RHBDL3, RHEB, RHOBTB1, RHOF, RHOT1, RIC1, RIC8A, RIC8B, RICTOR, RIDA, RILPL1, RIN2, RIN3, RIPK1, RIPOR1, RLF, RMDN1, RNASET2, RND2, RNF121, RNF126, RNF13, RNF135, RNF14, RNF144A, RNF157, RNF181, RNF185, RNF38, RNF43, ROCK1, ROR2, RPA3, RPAP2, RPAP3, RPF2, RPH3AL, RPL10, RPL10A, RPL12, RPL13A, RPL14, RPL17, RPL18, RPL18A, RPL22, RPL23A, RPL27A, RPL28, RPL3, RPL6, RPL7A, RPL9, RPLP1, RPN1, RPP40, RPRD1B, RPS18, RPS19, RPS2, RPS24, RPS27A, RPS27L, RPS4X, RPS6KA3, RPS6KC1, RPS9, RPSA, RPTOR, RRAGB, RRBP1, RSF1, RSU1, RTEL1, RTKN, RTN4, RUFY2, RUNDC1, RUNX1, RUVBL1, RWDD2B, RYK, RYR2, SACK1D, SAE1, SAFB2, SAMD11, SAMD4B, SAMD8, SAMHD1, SAPCD2, SARNP, SARS2, SBF2, SBNO1, SBNO2, SCAF1, SCAP, SCAPER, SCARA3, SCARB1, SCARF2, SCEL, SCMH1, SCN8A, SCRN3, SCYL1, SCYL3, SDAD1, SDHAF2, SDHC, SEC11A, SEC13, SEC16A, SEC22C, SEC24A, SEC24C, SEC24D, SEC31A, SEC31B, SEC61A1, SECISBP2, SECISBP2L, SEL1L, SELENOI, SELENOK, SELENOM, SELP, SEMA3B, SEMA3C, SEMA3D, SEMA4F, SEMA6D, SENP2, SENP7, SEPTIN11, SERGEF, SERHL2, SERPINE2, SERPINH1, SESTD1, SETD5, SETD7, SETX, SF3B3, SFMBT2, SFXN2, SGCD, SGCE, SGCG, SGF29, SGSM2, SH2D6, SH3BP4, SH3GL3, SH3GLB2, SH3PXD2A, SHANK3, SHARPIN, SHCBP1, SHOC2, SIDT2, SIK1, SIPA1L1, SKA1, SKIC3, SKIC8, SKP1, SLBP, SLC10A6, SLC12A4, SLC17A9, SLC22A15, SLC23A2, SLC25A13, SLC25A17, SLC25A26, SLC25A38, SLC25A39, SLC25A40, SLC26A11, SLC26A6, SLC29A1, SLC2A8, SLC30A5, SLC30A6, SLC30A7, SLC35A1, SLC35D4, SLC38A5, SLC38A9, SLC39A14, SLC39A3, SLC40A1, SLC41A2, SLC41A3, SLC43A3, SLC44A1, SLC49A3, SLC50A1, SLC66A2, SLC68A1, SLC6A9, SLC71A2, SLC7A11, SLC7A2, SLC7A6, SLC8A3, SLC9A8, SLC9D1, SLIT2, SLIT3, SLMAP, SLX4IP, SMAP1, SMARCA4, SMARCC1, SMARCD1, SMARCD2, SMC3, SMC4, SMC6, SMIM11, SMIM14, SMN1, SMOX, SMTN, SMURF2, SNAP23, SNAPIN, SND1, SNRNP27, SNRPC, SNRPE, SNRPN, SNUPN, SNX1, SNX11, SNX14, SNX17, SNX19, SNX25, SNX27, SNX29, SNX3, SNX30, SNX4, SNX5, SNX9, SORBS1, SORBS2, SORBS3, SOS1, SOS2, SOX5, SP3, SPAST, SPATA1, SPATA17, SPATA6, SPATA6L, SPECC1L, SPG11, SPG21, SPG7, SPIN1, SPNS1, SPOP, SPPL3, SPRED2, SPTBN1, SPX, SQOR, SRBD1, SRCAP, SRGAP1, SRGAP2, SRPK1, SRPK2, SRPRB, SRSF10, SRSF7, SSBP1, SSBP2, SSBP3, SSBP4, SSC4D, SSH1, SSH3, SSR2, ST13, ST3GAL2, ST3GAL3, ST3GAL5, ST3GAL6, ST6GAL1, ST8SIA1, ST8SIA5, STAG1, STAG2, STARD8, STARD9, STAU1, STC2, STIM1, STK16, STK3, STK38, STK38L, STMN1, STN1, STRAP, STRN3, STT3A, STT3B, STUB1, STX16, STX2, STXBP4, STYX, STYXL1, SUCLG1, SUGCT, SULF1, SUMF1, SUMO1, SUN2, SUOX, SURF4, SVEP1, SVIL, SWAP70, SYCP2, SYNJ2, SYNJ2BP, SYNRG, SYTL2, SZT2, TAB2, TADA3, TAF11, TAF1B, TAF1D, TAF5L, TAF8, TAF9B, TAGLN2, TANC1, TANGO2, TAOK1, TARBP1, TARBP2, TASOR2, TAX1BP1, TBC1D1, TBC1D12, TBC1D13, TBC1D19, TBC1D22A, TBC1D5, TBC1D7, TBC1D9B, TBCD, TBCE, TBL1X, TBL1XR1, TCAIM, TCEANC2, TCF12, TCF20, TCF3, TCF7L2, TCN2, TCP11L1, TDP1, TEAD1, TEAD2, TENT2, TENT4A, TEP1, TERB1, TET1, TET2, TEX264, TFAM, TFB1M, TFG, TFPT, TFRC, TGDS, TGFB1I1, THADA, THBS1, THNSL2, THOC2, THRA, THRB, THSD4, THYN1, TIAL1, TIMM17B, TIMM9, TIMMDC1, TIMP1, TINAGL1, TJP2, TK2, TKT, TLE3, TLE5, TLK1, TLK2, TLN2, TM2D1, TM6SF2, TM9SF1, TM9SF2, TM9SF3, TM9SF4, TMBIM1, TMBIM4, TMCO6, TMED10, TMEM106A, TMEM132A, TMEM135, TMEM141, TMEM145, TMEM14A, TMEM167A, TMEM184B, TMEM205, TMEM208, TMEM218, TMEM222, TMEM225B, TMEM230, TMEM260, TMEM38A, TMEM38B, TMEM39B, TMEM44, TMEM50A, TMEM50B, TMEM54, TMEM59L, TMEM65, TMEM68, TMEM87A, TMEM87B, TMEM98, TMOD3, TMX3, TNC, TNFRSF12A, TNFSF12, TNIP1, TNK2, TNN, TNRC18, TNRC6A, TNRC6C, TNS1, TNS3, TOGARAM1, TOM1L2, TOMM20L, TOMM22, TOMM34, TOMM70, TP53BP1, TP53BP2, TPCN2, TPD52L2, TPGS2, TPK1, TPM1, TPM2, TPM3, TPST1, TRAF2, TRAF3IP2, TRAFD1, TRAM1, TRAPPC1, TRAPPC4, TRAPPC6A, TRAPPC9, TRERF1, TRIO, TRIOBP, TRIP4, TRIP6, TRIQK, TRMT10A, TRMT10B, TRMT2B, TRPM6, TRPM7, TRPS1, TRUB2, TSGA10, TSN, TSNARE1, TSPAN17, TSPAN5, TSR3, TSTD2, TTBK2, TTC1, TTC23, TTC3, TTC38, TTC39B, TTC5, TTC7B, TTLL1, TTLL3, TTYH2, TUBGCP5, TUSC3, TXN2, TXNRD1, TXNRD2, TYK2, TYMS, TYRO3, TYW1, U2AF1, U2AF1L4, UBAC2, UBAP1, UBAP2, UBE2B, UBE2C, UBE2D1, UBE2D4, UBE2F, UBE2I, UBE2J1, UBE2L3, UBE2Q2, UBE2T, UBE2V2, UBE2Z, UBE3A, UBE3B, UBE4B, UBLCP1, UBOX5, UBR2, UBR4, UBR5, UBTD1, UBXN11, UBXN2A, UBXN7, UCK2, UCKL1, UEVLD, UFC1, UFSP2, UGCG, UHRF2, UIMC1, ULK2, ULK3, UNC13B, UNK, UPP1, UPRT, UQCC1, UROD, UROS, USF2, USP16, USP19, USP22, USP25, USP28, USP3, USP34, USP37, USP4, USP46, USP48, USP53, USP54, UTP18, UTP25, UTRN, UVRAG, VAV2, VCAN, VDAC1, VDAC3, VDR, VEZF1, VIM, VIPAS39, VIRMA, VOPP1, VPS13A, VPS13B, VPS26C, VPS29, VPS39, VPS41, VSTM4, VTA1, VWA5A, VWA8, WASF3, WASHC3, WASHC4, WBP1, WDFY1, WDFY2, WDR11, WDR37, WDR41, WDR45, WDR54, WDR59, WDR7, WDR74, WDR76, WDR82, WDR86, WFDC1, WFDC3, WFS1, WHR1, WHRN, WIPF2, WIPI1, WIPI2, WSB1, WWC1, XBP1, XG, XPC, XPNPEP1, XPO1, XPO7, XRRA1, YAP1, YEATS2, YIF1A, YIPF1, YIPF2, YIPF4, YKT6, YME1L1, YPEL2, YTHDF3, YWHAZ, ZBTB20, ZC3H14, ZC3HAV1, ZC3HC1, ZCCHC14, ZDHHC1, ZDHHC12, ZDHHC2, ZDHHC20, ZFAND1, ZFAND3, ZFAND6, ZFYVE16, ZFYVE19, ZFYVE9, ZHX1, ZHX3, ZKSCAN7, ZMAT3, ZMIZ1, ZMYM1, ZMYM2, ZMYM5, ZMYND8, ZNF106, ZNF140, ZNF148, ZNF169, ZNF185, ZNF2, ZNF260, ZNF263, ZNF280D, ZNF292, ZNF316, ZNF341, ZNF385D, ZNF410, ZNF438, ZNF445, ZNF462, ZNF512B, ZNF518B, ZNF592, ZNF644, ZNF655, ZNF672, ZNF7, ZNF740, ZNF746, ZNF75D, ZNF786, ZNF789, ZNF821, ZNF829, ZNF862, ZSCAN12, ZSCAN25, ZW10, ZYG11B, ZYX, ZZZ3
Column: Table_2.XLS-MXE-Unnamed_2
Caption: The SE events corresponding to genes were identified  Click here for additional data file

Paper: PMC9523697 (part 2 of 3)
